Paper: PMC9822106 (part 111 of 178)
Source: Rummagene, which extracts columns of genes from supplementary tables. Genes are given as human symbols even where the study used another organism, and not in the table's order.

Column: pcbi.1010761.s009.xlsx-Epi_GEMs-V4151
Genes (42): APH1B, RP2, ACSM3, PLEKHA2, PLAGL2, FBLN7, GGA3, SNX18, CLDND2, TCF7, EXOSC6, CARD11, PROSER1, ZNF274, SLC25A20, POLK, RNF103, AMPD2, TRIP12, SCX, BHLHE40, PDPN, POGLUT1, INPP5B, NDOR1, ARHGEF26, PRR5L, CA5B, FIZ1, DENND2D, CUTC, MILR1, CDC20, HSPBAP1, COL18A1, LRCH3, CNNM3, CNEP1R1, DPF3, ORAI2, ATP6V1E2, LLGL2

Column: pcbi.1010761.s009.xlsx-Epi_GEMs-V4152
Genes (47): RIPOR2, ZBTB43, ZSCAN18, USP19, DISC1, GAK, BROX, GTF2B, ADAMTS10, TECPR1, P2RX5, RNPC3, DKK3, ARID2, ATF7IP, BPGM, MACC1, CBX7, ZNF765, SEMA6B, P4HA1, OMA1, LIPE, FBXL17, SNX10, FAM177B, CD38, TNFAIP3, NHERF2, PDLIM1, SYS1, NOL9, DDX60, NRP2, EGR3, ABCC1, DCP1A, ITGB4, H4C5, ADHFE1, ZDHHC21, GPR18, DUOX1, ARL17B, ZNF143, CCR7, FGF7

Column: pcbi.1010761.s009.xlsx-Epi_GEMs-V4153
Genes (44): LEMD3, NFKB1, NOCT, HCAR2, MBTPS1, RNF113A, APP, ATG7, PAFAH2, SPSB2, SLC6A6, PHC3, CXCL8, PI16, GSN, HEATR3, PSPC1, EHMT2, CIC, ZNFX1, MFAP2, ZNF787, TFCP2, TNFRSF10A, FAM117A, ALG6, FGD2, GPM6B, COL15A1, RAB11FIP2, CD59, ATF5, MSH3, PRKCE, ID2, COP1, SNED1, PPP1R9B, FZD3, DLG4, TAFA2, ABHD17A, SLC25A44, DLL4

Column: pcbi.1010761.s009.xlsx-Epi_GEMs-V4154
Genes (41): CDC42EP3, GMEB1, RCOR1, INTS1, CDKN2C, CPLX1, ACP5, CHIT1, TAF13, PARP8, EPC2, OPA1, MBTPS1, SYS1, B4GALT5, ZFHX3, CSGALNACT1, RAMP1, FAS, AP3M1, NUDT7, ZNF684, PPP1R3B, FOXP3, CLMB, GIMAP6, ZNF502, ITPK1, STK24, SOD2, EPHA1, TAMALIN, NOTCH4, CAPRIN2, ENHO, ZNF564, LYSMD3, LIPE, FBF1, TBCCD1, PIGA

Column: pcbi.1010761.s009.xlsx-Epi_GEMs-V4155
Genes (46): LETMD1, USP21, ID3, NOMO1, SLFN12L, SLC45A3, SMG7, NAIP, COL10A1, MMP3, CLK2, SYNM, HYPK, SIDT2, HSDL1, TPM1, PPP3R1, ZNF107, SBK1, STAM2, KMT2D, SPOCK2, MCOLN2, AMDHD2, STRIP1, TRAT1, GIPR, POLR1F, FAM184A, CRTC1, RABL2A, YJU2B, RRAD, HAUS2, ARL17A, MBTD1, RASSF3, SEC31B, ST3GAL6, CPE, ATG9A, RRAGB, AGGF1, COL6A2, MAPDA, MPHOSPH9

Column: pcbi.1010761.s009.xlsx-Epi_GEMs-V4156
Genes (43): C2CD5, MFAP2, FGFR1, CD33, TMEM62, EPS8, AMFR, HARBI1, RIGI, TMEM140, SPATA33, DUSP23, HOPX, ZBTB32, TRPM2, MTMR1, XRRA1, SPINK5, DNAAF1, VPS26B, C3AR1, COL15A1, SFXN5, SLC4A7, BMI1, CCNL2, DLG1, CHM, BTG2, APPL1, SMARCA2, CD9, CMTR1, ICE2, TAPT1, PTGR3, LRRN3, MIOS, NCF4, TNFRSF11B, SLC15A4, RASA1, CCDC142

Column: pcbi.1010761.s009.xlsx-Epi_GEMs-V4157
Genes (44): ING5, C11orf71, GIPR, LILRB3, HS3ST3B1, EPM2AIP1, FKRP, GARIN2, FADS3, FLOT2, KIAA0513, SNX18, COQ10A, BMPR2, ASB2, MMP23B, GK, CEP128, SWSAP1, IGFLR1, CPAMD8, GALK2, SLC25A44, TRIP12, GABPB2, CNKSR3, ZNF383, SULF1, NBEAL2, ATOSB, ZMIZ1, LHPP, SBF1, MATN3, NEU1, KCNG1, TPP2, IDE, PIK3R3, NEK7, DIAPH2, SMIM14, MMP3, CAPN3

Column: pcbi.1010761.s009.xlsx-Epi_GEMs-V4158
Genes (42): KRT86, PTAR1, CD81, MAPDA, MSI2, ADAT2, SHROOM1, POC1B, SFT2D2, DRC2, ZNF821, SIN3B, PLCB2, H2AC6, CNNM3, CD14, CBR4, SPRR2F, PDE4DIP, BAHD1, AP1AR, CCDC30, KLC1, RPS6KB1, NHSL2, NEO1, STAM, TMEM127, BRICD5, COL15A1, ZDHHC1, ZBTB37, SMC1A, ZNF383, KLF9, ATF5, RGS2, PPP1R12B, CRKL, GEM, SGSM1, SHLD1

Column: pcbi.1010761.s009.xlsx-Epi_GEMs-V4159
Genes (42): CTBP1, TMEM120B, AGO2, GAS7, XKR8, SHLD1, TMX3, ACSL6, SLFN11, SNCG, CD8B, KCNE4, C2orf68, PPIP5K2, NAP1L5, PDZK1IP1, SLC71A2, KAT8, TMEM245, LAMA3, STX3, SLC9A9, TNFRSF4, SMOX, TNFRSF13C, TF, NAA40, ZNF227, SLC4A7, ITGAX, ZFAT, R3HCC1L, CAV2, PLCL2, LENG8, CCDC170, POU2F1, NBPF19, SMCO4, TUBB6, ATP6V1E2, HERC5

Column: pcbi.1010761.s009.xlsx-Epi_GEMs-V4160
Genes (38): HCK, SPRR2G, AKR1C2, SIN3A, NPW, CPEB4, ITIH5, GRK3, OGT, IL22, METTL3, CLDN11, CENPV, PLAUR, APOE, GNA13, AP5B1, TRPM2, CRCP, BORCS6, RASGEF1B, KANK3, EXD3, DUSP5, MT1G, NPDC1, ZDHHC20, MYO5A, PHC2, ATXN7L2, PDE3B, CHIC1, CDH5, PPP6R1, PRCP, CNNM2, USP32, STX1A

Column: pcbi.1010761.s009.xlsx-Epi_GEMs-V4161
Genes (39): MTMR11, KDM4C, ELMOD3, MUC1, PEX39, VPS52, BBS9, HEMK1, MAP2K7, HDAC7, NBPF3, H4C5, CABLES2, DIP2A, CYB561D2, ITPRID2, DKK3, FBRSL1, VIRMA, NRF1, IRS2, GUCY1A1, MT1M, HELZ2, HILPDA, FLCN, FANCB, CLU, GPAT3, ATP8B2, ANKRD55, CXCL10, PNPLA6, ZNF296, DNMT3A, DUSP6, P2RX7, DNAJC10, LRRC8B

Column: pcbi.1010761.s009.xlsx-Epi_GEMs-V4162
Genes (42): CCDC32, FHOD1, ZNF638, NR1D2, C1S, HERC2, AGFG2, RIC8B, ARHGEF7, ME2, WDR26, TTC38, PDK4, PLCE1, TCEANC, MORC3, IFNG, GTF2IRD2, QTGAL, ISLR, ARHGAP26, NINJ2, GTF2B, KIF19, MR1, HYPK, MAOB, GKAP1, GNB5, TREM2, ZNG1B, SERPINF1, SETD2, BCLAF3, PURA, ZNRF2, SLC26A11, TTL, TMOD1, ZBTB10, CYP27A1, CHUK

Column: pcbi.1010761.s009.xlsx-Epi_GEMs-V4163
Genes (42): PMP22, CAVIN2, CDC42EP3, KLF2, ZDHHC21, GALK2, PURB, TTL, SLC30A4, H1-3, CD160, CDH13, SLCO2B1, AHCYL2, FRAT2, TEP1, SERPINB5, SSH1, DDIT3, SOWAHD, NGLY1, KIF21A, ATM, FOSL2, SUPV3L1, RCAN2, GATAD2A, RGS5, MYCT1, ZNF808, NAPB, DDX60, DMXL2, MVD, SLC2A11, HEXIM1, SULT1C4, DISC1, MLLT10, BLTP1, LBH, CNST

Column: pcbi.1010761.s009.xlsx-Epi_GEMs-V4164
Genes (45): CTSS, AXIN1, LMNA, NACA2, LAMB1, YTHDC2, MICB, USP18, L1TD1, NFAT5, B3GNT5, TAGLN, C2orf69, OSTM1, HERC2, CABIN1, PTP4A3, CMPK2, BTBD7, YTHDF3, CPT1A, LRRC8C, LRFN1, LILRA2, IER5, JAM2, NFAM1, ATG7, PRIMPOL, CIPC, TCTN3, ZCCHC3, BEND7, DUSP4, ASXL1, BCLAF3, SERPINA1, PPP3R1, DISC1, FLVCR2, NOL4L, HAGHL, MFAP2, HYAL2, LRP1

Column: pcbi.1010761.s009.xlsx-Epi_GEMs-V4165
Genes (43): COL14A1, HACD1, EHMT1, ZC3H12A, ZNF544, GABARAP, MGA, PABPC1L, ME2, DOP1A, MRPS24, AREG, MPV17L, KIF13A, OPN3, SERPINB4, LENG1, ZSWIM6, PTPN12, ZNF821, VAMP1, SUPT20H, EPHA1, JAM2, AXIN1, CCL20, ARAP3, NFKBIB, CD69, SLCO3A1, EGLN3, RBL1, APOLD1, STIM2, SRF, VAV1, EPM2AIP1, MAP7D3, ABI3, EXD3, MAP1B, ICAM1, UBXN2B

Column: pcbi.1010761.s009.xlsx-Epi_GEMs-V4166
Genes (41): SETDB1, ZCCHC7, FAM13B, DENND6B, ABHD10, UBXN2A, DGAT2, SERAC1, FMNL3, LYRM7, SENP5, SLC26A11, SNTB1, RB1, AKAP7, TRMT6, KCTD7, RNF6, PABPC3, ZNF707, TNRC6A, DENND1C, CTSV, CD52, PROB1, NEIL1, PAQR7, FLT4, GPCPD1, USP6, APOD, LGALS1, NPW, UBE2W, TMED5, VAV3, H2BC5, TMPRSS11D, FHL3, BCKDHA, PARP4

Column: pcbi.1010761.s009.xlsx-Epi_GEMs-V4167
Genes (41): ETFBKMT, DTX3L, FHL3, PANK3, FILIP1L, PCDH9, MROH1, VCAM1, DNAH1, CPE, DUSP5, TRIM52, KLF8, MICAL2, TAF1C, CENPW, KIAA0319L, TPK1, GPD1L, USP9X, ZNF160, USP7, JADE2, ZNF211, ULK2, PCYT2, NR1D2, EHBP1L1, PAPOLG, CUTC, PRDM15, ZNF440, MATN3, ZNF692, BACH2, MEX3C, CCL2, HIF1AN, KHDC4, CLEC11A, CLDN3

Column: pcbi.1010761.s009.xlsx-Epi_GEMs-V4168
Genes (45): NPL, ANKRD27, TTC12, TRIM25, STYX, PDGFRB, SLC39A10, DAPK2, TCTA, TUBA1A, PTMA, TCF7, FXYD1, QSOX1, SULF1, ZNF687, TNIK, SUMO4, ID1, HGSNAT, GPS2, DXO, TXNIP, DDX60L, DAPP1, NECTIN4, CX3CR1, SLC23A2, S1PR5, SLC20A1, PRICKLE4, SP1, ACKR1, MYL5, VPS39, RNF19B, C15orf40, COX18, C17orf67, OTUD5, TCF20, PIK3C3, ZBTB49, APOBEC3A, MMP25

Column: pcbi.1010761.s009.xlsx-Epi_GEMs-V4169
Genes (40): KLF11, ZNF792, CBL, DKK3, MSMP, COQ10A, SACM1L, ERO1B, CD93, CTCF, PARP10, ETV6, PFKFB4, ANKRA2, CRYZL1, RABL2A, USP47, RADX, IER3, SYNPO, PRKX, CALHM2, H4C16, NAA40, TGFB3, GATA3, SPP1, UFL1, FCAR, FBXO33, IQCB1, FURIN, VPREB3, CHMP7, AQR, NTHL1, SCAF8, HDAC4, RAPGEF3, ZNF595

Column: pcbi.1010761.s009.xlsx-Epi_GEMs-V4170
Genes (41): RBP1, BAZ2B, MDK, ELF4, KDM2A, ZMAT3, LMNB1, MVB12B, SCAF4, PLVAP, TRIM41, ZDHHC21, TTC38, MED26, PIGG, RAB27B, EXOC2, BCL2L1, FBXO34, ANKDD1A, HSH2D, TNFRSF25, PRKAR2B, CTSG, KLRG1, FCRLB, ZNF280D, PPP1R3D, ZNF395, LMCD1, HIC2, RHOT1, TNFAIP3, SLC16A4, EGR1, ZGLP1, OASL, NRDE2, C6orf132, SERPINB2, NRF1

Column: pcbi.1010761.s009.xlsx-Epi_GEMs-V4171
Genes (44): MIDEAS, PRPF3, SLC16A11, ZBTB25, ARL5B, TRIM35, SAP25, ZDHHC20, ARID1A, P2RX5, TNXB, KMT2B, AFF1, LGALS3, ASCC3, PF4, HDAC9, CAAP1, E2F3, TRMT13, YBX3, COL7A1, TBKBP1, DFFB, RAPGEF2, PIGB, TMED8, ZRSR2, TMEM62, SPOP, ATP6V1B2, EVI5, TMEM88, TBC1D24, SSX2IP, KIF20B, GIMAP8, LFNG, LPGAT1, ZNF684, CRKL, USP21, CCDC14, KMT2C

Column: pcbi.1010761.s009.xlsx-Epi_GEMs-V4172
Genes (45): SELL, UPP1, C2CD5, TRIM39, KLHL15, CP, MIA2, CHMP6, HSPA2, ERMAP, NAB1, ANXA1, WNT10A, CXXC5, RAB27A, NOCT, KRT6C, FAM219B, PLEKHH2, CD200R1, THAP7, CISH, ZNF880, ESCO1, PYGO2, PMS1, BICD1, RIPK3, QTGAL, VMAC, SMKR1, FOXJ2, MRPL1, RPP21, LMBR1L, ZBTB1, NKAPD1, USP6, IQCB1, JMY, SERPINB3, GATD3, KDM4C, PIK3C2B, CLCN6

Column: pcbi.1010761.s009.xlsx-Epi_GEMs-V4173
Genes (46): USE1, TP53INP1, CHD7, KCTD12, TMEM106A, ZNF583, SLN, SPEN, MT1G, KIZ, NR4A3, MPRIP, KLK5, ZNF548, SETD6, UNK, EFR3A, ZNF669, NPRL2, ENPP2, KDM3B, PPM1M, DEPDC5, SULT1A3, SLC26A2, GLIPR2, IQSEC1, PHKG2, ZNF561, ZNF624, MYC, ZNRF1, PGGT1B, RSAD1, PUS10, POLK, PCNA, AREL1, ZNF841, SWT1, MSH3, STAG3, BORCS6, UBXN2B, APOC1, RAD51D

Column: pcbi.1010761.s009.xlsx-Epi_GEMs-V4174
Genes (43): HPS4, EPAS1, SNCA, GCH1, ARID2, GJA1, SLC25A38, LYRM1, C17orf67, ICA1L, EXTL3, SH2B3, SUPT6H, KLHL20, SLC35A1, SGF29, EDEM1, LRRC28, GMIP, SUPT20H, ASPHD2, ESYT2, RNGTT, MIDEAS, AP3M1, AMIGO2, USP9X, ALDH1A3, SMKR1, ABCD1, DDX60L, C11orf71, ZNF12, C1QA, ZNF385A, ZNF583, ZNF597, RAP1GAP2, PRELP, KDM2B, PKIG, ASTE1, CLASP1

Column: pcbi.1010761.s009.xlsx-Epi_GEMs-V4175
Genes (43): BMPR2, FRMD4A, CD8B, RETREG1, CENPF, EIF5AL1, TPPP3, TTBK2, ZC3H4, ETFBKMT, A2M, TAOK1, ARK2N, FAM117A, FAR2, SLC9B1, CALHM6, PPFIA1, FHIP1B, IFNG, PEX39, ZNF419, SAMD4A, POLR2J2, DHX8, ITM2C, OPN3, PIK3CA, TSPOAP1, GPHRB, RNF170, TSLIG3B, ANPEP, RASGEF1B, STAB1, GCH1, STAT4, ARMCX5, ZNF879, DEGS2, OSBPL10, INPP4A, PROSER1

Column: pcbi.1010761.s009.xlsx-Epi_GEMs-V4176
Genes (43): H1-4, MEGF9, CXCL16, THBD, USP9X, MSMP, MIA2, CBFA2T3, PCDH9, ZBED6, MYO5A, ABI3, VMO1, ZBED2, TMEM209, RAPGEF3, WDR5B, ZMYM5, BEX2, STRN, PER1, MAPK8IP3, ANKRD42, NCKAP5L, ACER3, PMS1, ABCC1, ZDHHC17, RBL1, ACAD8, CPT1A, KLHDC10, CYTH3, ZNF830, FBXW7, SLC2A11, VPS41, TPCN2, S1PR3, UBXN11, VCPKMT, LATS1, ZNF487

Column: pcbi.1010761.s009.xlsx-Epi_GEMs-V4177
Genes (46): FZD10, FGFBP1, RPS3A, UNC13D, STK38, POC5, C9orf72, RINL, CCL3, ZFX, GJA1, ZNF2, NINJ2, CCDC71L, NT5C2, ZBP1, RARRES1, ULK4, ZSCAN5A, RUBCN, ZNRF1, ZNF708, MEI1, CAPN7, ARHGAP17, ZNF671, ZNF394, CCP110, CERK, ZNF524, NEFL, MMEL1, PALMD, PCED1A, SLC16A6, PRRX1, KRT78, MKI67, DHRS3, NIPBL, KLHDC4, ZNF567, POGZ, IVNS1ABP, ASXL2, DSTYK

Column: pcbi.1010761.s009.xlsx-Epi_GEMs-V4178
Genes (43): LYRM7, SERPINE1, SUCO, KIAA0586, PARD6A, MTMR4, HARBI1, TRAT1, S100A11, OCEL1, ZNF431, FCMR, CADM1, DNAAF1, ATOSA, PLEKHB1, SERPINI1, KIAA1958, FAM24B, IL1R1, CCAR2, DYSF, KIF22, RLN2, UBLCP1, RIC1, LRRC8D, SETD6, PRCP, FKRP, UGDH, KLHL3, CES2, MASP1, DIABLO, LLGL2, GLT1D1, GDPD5, RECQL, E2F3, PEX39, SGK3, ATP9B

Column: pcbi.1010761.s009.xlsx-Epi_GEMs-V4179
Genes (45): DOP1B, SLC8B1, APLN, PXDN, ICOS, ZNF652, RAMP2, JUN, RASA4, COL5A3, MAP1LC3B2, KLF11, CAMKK2, ZBTB2, CHUK, RGCC, AMY2B, SMIM5, SEPSECS, STMN3, PLTP, CSF1, CD38, NLRC5, NEU1, RHBDD1, TCOF1, MCM3AP, GABBR1, PPFIA1, PLEKHG2, SLK, TMEM60, DENND4B, AKAP10, PIK3C3, PLCL1, RAPGEF1, ETS2, ZNF865, ATP8B2, CEP192, TRUB1, CHI3L2, MYCL

Column: pcbi.1010761.s009.xlsx-Epi_GEMs-V4180
Genes (42): PROCA1, ATP13A3, AP4B1, ABR, ALOX5, SOX4, AMIGO2, VCL, CENPM, DUSP1, PDS5A, SNX29, SMYD4, CASS4, LIPT2, LRRC17, DGKE, ZNF92, CD72, FAM117A, ZZEF1, ZNF117, DGKQ, CABLES2, PAFAH2, PDZD8, MTO1, FIG4, TTC13, RORA, CCDC88A, CNNM2, KLF4, TMEM135, ZNF529, PHF12, SETD6, SYNM, LRRC69, MAN2A1, CDKN2C, ARL5B

Column: pcbi.1010761.s009.xlsx-Epi_GEMs-V4181
Genes (42): DYRK1B, MNMIP1, FAM217B, LRRC8B, C2CD5, SMAD7, SRD5A3, KAT7, PCNX4, SEC24B, VIPR2, RASD1, KANSL2, PPP1R3F, MEI1, NUSAP1, LILRA1, CLMN, ZNF480, ACSM3, RIMKLB, TSHZ3, MX2, TMEM63A, PATJ, TRIB1, ZNF75D, HIF1AN, CCL19, PALM, INPP5B, MAP4K2, ARHGEF2, PLAC9, H2AC25, RPUSD2, PCDH1, CENPF, SYNGR1, CWF19L1, RGCC, BRD9

Column: pcbi.1010761.s009.xlsx-Epi_GEMs-V4182
Genes (44): ADAMTS9, DOP1B, HSH2D, ZNF275, PAXBP1, ATP6V0A2, AP1S3, CA5B, CD59, SLC2A4RG, IKBKE, FCHSD1, BICDL1, ISG15, DCAKD, RUBCN, ATXN7L3B, OGG1, ZNF354B, MNMIP1, RFXAP, NOL4L, SEC24B, DIS3L2, TCTA, SETDB1, MZB1, ZNF143, COX4I2, SLC60A2, FEM1B, MAP3K7CL, LYN, SYT5, PPP1R35, ABR, ZNF765, MBTD1, EPB41L3, SUSD1, TRERF1, LPAR5, ZFAT, TARS3

Column: pcbi.1010761.s009.xlsx-Epi_GEMs-V4183
Genes (44): ZNF836, TOP3A, ACTA2, PLCG1, ZNF585A, ZNF703, DNAJC10, COX7A1, ATP7A, SLC39A10, SCRN2, BAHD1, ZNF561, KIAA0930, USPL1, LTB, CIITA, CYB5R1, CPEB3, HIC2, CD200R1, CCDC28A, NT5C2, IVNS1ABP, MAP3K7, ZNF526, LYST, FBXW4, KLF4, ZMYM5, ZNF383, POLM, RRAS2, TVP23C, BANK1, BORCS5, ATG16L2, RASSF6, CSAD, LRRC75A, CTTN, SFMBT2, CHML, ZNF626

Column: pcbi.1010761.s009.xlsx-Epi_GEMs-V4184
Genes (41): LGALS3BP, NUP58, STK26, LYG2, LRIG1, DHX30, FGD3, GABPA, LMBR1L, UBXN2B, TIAM1, THBS1, STK38L, KLRD1, KHDC4, TFCP2, FBN1, MVB12B, ZC3H6, GTPBP2, UBR1, PREPL, KICS2, RHBDD1, CDK6, LIPT2, TMEM86B, PALMD, MYLK, ARHGEF2, SNX30, IKZF2, PER1, TTLL3, EREG, GARIN2, PCNA, PNPLA2, ZNF792, BBS9, GZMK

Column: pcbi.1010761.s009.xlsx-Epi_GEMs-V4185
Genes (42): OASL, SESN3, RGP1, OSBPL11, MAP3K5, VPS11, CBR4, CDAN1, IL18R1, MUC4, MAP1LC3B2, TPD52, CSF2RB, DMGDH, TNFRSF13C, FBXO31, LAMA3, ESM1, SH2D1A, KIF13A, COX18, PLEKHG3, RRM2B, KLHL15, RNPC3, RSKR, BCL9L, AGAP4, C1orf21, IKZF2, ZNF507, DLEU7, SDR16C5, PM20D2, AGK, ENPEP, TBC1D10B, ZNF844, THEMIS, ANO6, DOCK5, PCYT2

Column: pcbi.1010761.s009.xlsx-Epi_GEMs-V4186
Genes (45): APOD, SATB1, EPG5, PPP1R3F, KAT7, TXN, AKR1B10, CKB, NR2F2, KCNN4, TUBB2B, PRCD, SHTN1, ATF2, RCN3, GALNT2, NLRP1, IRS2, SLC25A42, FRMD4A, LRRC8D, GRB10, HES4, SERTAD3, PHLPP2, PRKCD, COL13A1, PPP2R5A, CACNA2D4, CXCR6, GCNT4, MSH3, C12orf60, RREB1, RRAGB, AKR1C1, CPNE7, CSF3, COL6A3, HSPH1, MAP4K4, SENP1, ZNF484, GABPA, LYRM9

Column: pcbi.1010761.s009.xlsx-Epi_GEMs-V4187
Genes (46): BMPR2, KLHL20, MATN3, BPGM, CCAR2, CLEC2D, SRRT, ZMYM3, LRRC14, CXCL2, DDX60L, MAP9, RNF41, TSLIG3B, TNFRSF12A, NEK5, CR1, GNB4, AKAP12, PRR12, BICDL1, MAFK, CLK2, COG8, XPO7, FCRLB, DGLUCY, FAR1, SNAI2, GPAT4, DIPK2A, ZNF569, BRWD3, PHF6, G0S2, CPSF2, CLN3, CXXC1, ZNF101, TAL1, PCMTD2, ACOT7, NCDN, NUP153, HACD1, HENMT1

Column: pcbi.1010761.s009.xlsx-Epi_GEMs-V4188
Genes (42): CCL22, CCN1, TMPRSS6, NPC1, GJB6, METAP1D, LRRC2, AGGF1, CLMB, H2BC15, SEMA3A, TNKS, FAR1, COL10A1, RAPGEF2, ACTA2, KLF10, NINJ2, CTSS, UNC119, ZCCHC7, FUT7, STEAP4, ATP2A3, PARP6, TEP1, ZNF689, TPD52, RNF130, KLHL27, RGS1, GPATCH2L, LAMB2, TGFBRAP1, SH2D2A, CBLL1, XIAP, HERC3, ZDHHC6, ABHD15, PMAIP1, S100A9

Column: pcbi.1010761.s009.xlsx-Epi_GEMs-V4189
Genes (40): KRT6B, SNED1, PPOX, RANBP2, KLHL25, INTS15, MAN1A1, EXOC4, STAT5A, CLEC11A, FBXO11, RASD1, UBE2C, CCAR2, DUSP28, CD34, EEIG1, SELE, BCL6, HELZ, SLC35A3, CTBP1, ZNF316, FAS, SPINT2, OLFML2B, CXorf65, NBPF20, GZMA, XRCC4, LPCAT2, NSUN5, IKZF3, PPM1N, DOCK10, TNRC18, B3GAT2, XPO1, ARHGEF7, PHLDB3

Column: pcbi.1010761.s009.xlsx-Epi_GEMs-V4190
Genes (41): COP1, ZNF626, PDE6G, FCHSD2, TRAF5, DGKD, VPS53, SIRAL2, HSP90AA1, SIDT2, PAFAH2, THBD, FRAT2, TANGO6, ZXDA, ALS2, RBM34, ALOX5AP, VPS11, RPTOR, SLC30A7, DYRK1B, ZBTB2, GTPBP10, NR4A1, KIAA0040, SUSD6, TMEM60, GMIP, IL1RAP, FAM193B, ZNF10, PRH1, LIF, MGRN1, DSG3, HIPK3, IL2RA, UBASH3B, ZNF282, MYL11

Column: pcbi.1010761.s009.xlsx-Epi_GEMs-V4191
Genes (44): TIAM1, TRAPPC10, HERC1, EMILIN2, RAB8B, GASK1B, TMEM182, SERP2, ZNF350, INTS15, CMTM2, CAMTA2, NOP9, DHX34, TMEM91, F2R, MAP1B, TSPAN1, MS4A2, CORO7, EPS8, LILRB2, MCM3AP, ZNRF2, NACA2, ARID1A, GNPAT, ATXN7L2, ZNF615, KYNU, MIB1, IL33, CACNA2D4, GDPD1, FOSB, OCLN, IRF5, LBH, SLC36A4, FABP5, TRAF3, GK, LMNB1, WHAMM

Column: pcbi.1010761.s009.xlsx-Epi_GEMs-V4192
Genes (46): MRPL1, RAD1, ENO2, TMEM91, CENPV, IL11RA, JOSD1, NUP160, RPRD2, GZMA, ELF4, ZNF808, SLC26A11, SMIM14, PTAR1, OPRM1, ZNF319, MAFK, RSAD2, FAM76B, FYRD1, NEIL2, PCNX2, ARHGAP11B, DCAF8, PLCL2, SP140L, CCDC50, RBM43, GPD1L, ACYP2, LGALS3, AXL, LILRA2, PBRM1, TBCD, FGF7, RBM22, OBI1, B3GAT2, ARRDC4, TMPRSS11B, HELZ, KRT6A, AHI1, HEATR1

Column: pcbi.1010761.s009.xlsx-Epi_GEMs-V4193
Genes (45): VNN2, TK1, TUBGCP4, TMEM181, P4HA1, PITPNM1, LCAT, SELENON, ZNF467, PER1, ZNF18, RFTN1, FAM24B, F3, TRMT10B, PPP1R14B, GPR183, DEPP1, ZNF557, EP400, DNAJA4, RUBCNL, CCAR2, SFR1, SMIM14, ZNF654, SHPRH, NFKB1, CFD, ZNF480, ZMYM6, BRPF3, PXDN, DENND3, FUT8, C12orf76, ANKRD36C, EXOC6, DENND1B, ETNK1, CEACAM1, GOLGA4, ZNF316, ZZEF1, SLC6A6

Column: pcbi.1010761.s009.xlsx-Epi_GEMs-V4194
Genes (42): OSBPL5, ZNF385D, NLRP2, DOK3, GNG2, C1S, PLOD2, SP2, H4C5, SERPINH1, PELI3, DDX3Y, PIK3C2B, GTPBP2, AP1G2, PI4KA, KIF5C, S100A14, ZNF577, ZNF529, MICAL3, ERMP1, SNAPC4, NKRF, ZFP90, DGAT2, NIN, TCF7L2, APOC1, MMP3, ASCC3, ZNF426, SULT1C4, ACTA1, ARHGEF11, IFIT3, COL5A1, POLR3A, TNNI2, LIF, NFE2, ZNF77

Column: pcbi.1010761.s009.xlsx-Epi_GEMs-V4195
Genes (43): APLNR, BCL2L11, SLC35E2B, MAP4K5, IER2, ZNG1B, ABCB7, WDR27, GALNT11, SRGAP2B, PAQR7, ALDH1A3, ELMOD3, CALML3, MMAA, DXO, PILRA, KIAA0825, PDLIM5, RNF39, CCDC9, TULP4, ZFHX3, DOCK11, ZNF652, PTCH2, NBPF12, GMEB2, CWC25, NXPH4, LY9, MAST4, AGAP2, MAP4K4, ZNF184, PAQR8, MT1H, AP4E1, CTSO, SERPINF1, ARL4C, ITFG2, MCM7

Column: pcbi.1010761.s009.xlsx-Epi_GEMs-V4196
Genes (44): CACNA2D3, MCTP2, RETREG3, ATOSA, CDK5RAP1, SH3TC1, SLCO2A1, EDNRB, SIMC1, BRD10, DUSP14, FLOT2, RRAGB, MT1E, SEPSECS, SUCO, LGALS7B, DEPP1, GK5, NFATC2IP, ZC3H10, BATF, PI4KA, MBD5, CYB5D2, ENTPD1, ZNF8, PABPC1L, PIGM, TMEM131L, KIF2A, XCL2, ZNF585B, CLASP2, DMTF1, PAQR3, NFKB1, BBS2, LHPP, SGK1, RAB20, RAB31, GSTA1, SESN3

Column: pcbi.1010761.s009.xlsx-Epi_GEMs-V4197
Genes (43): ZNF451, NEK5, HELZ, ITIH5, DRC8, ESYT2, BGN, CENPW, INSR, RAD51B, CAMK2D, PRPF18, BBS9, MOSPD2, ZRSR2, FCMR, CD96, ZDHHC7, MZB1, HCFC1, CSF3, TBC1D4, HGSNAT, ARNT, RETREG1, ZFPM1, URGCP, GCC1, STIM1, CAMK1D, PRKX, FBXL4, TBC1D10B, APLN, SIT1, AQP1, ERP27, MUC4, FBXO33, ADM, ATAD2B, IRS2, ACOT4

Column: pcbi.1010761.s009.xlsx-Epi_GEMs-V4198
Genes (45): ZNF776, KCTD18, NCOR2, SLC25A37, SPHK1, NBPF3, LHPP, NEFL, MSC, SLC35E2B, ERCC6, ZNF562, PLAT, KLF8, WDR7, SOX17, RFX1, RFX5, SIPA1L1, RIGI, KRT7, HOXD8, LYRM7, PTGDS, LTC4S, TREM1, TTN, ANK3, CUL2, P2RY11, SPOPL, TYK2, MICAL3, HNRNPLL, ACTN1, PPM1D, ATF2, LCAT, C3AR1, KIF22, C5orf63, BRF1, LTB4R, COL3A1, ZSWIM9

Column: pcbi.1010761.s009.xlsx-Epi_GEMs-V4199
Genes (39): ISG15, MED23, ZNF8, ATP2B1, SERPINB9, XAB2, ZKSCAN3, ZNF136, JAG1, LIPE, METTL18, TFPI2, ZNF142, PELI3, DUSP22, PLEKHA2, ATMIN, CCL18, SMPD1, CST6, SNAPC4, ZNF276, SMPDL3A, PDS5B, VPS50, SRBD1, DGCR6, HGSNAT, UVSSA, TCP11L2, ZNF441, CCDC71L, CCND2, IFITM3, ABCA7, OTUD5, LYRM1, ABR, NUP50

Column: pcbi.1010761.s009.xlsx-Epi_GEMs-V4200
Genes (45): ADAM12, COG8, SPIN4, FBXO41, SULT2B1, USP10, TRMO, SIRT1, ZNF862, COL5A2, DGCR6, DENND4B, ZAP70, MED23, GALNT1, CLMB, GMEB2, MSR1, ZNF75D, TUG1, CYB561D2, ITGB8, CMTM4, DUSP23, CRABP2, CENPV, ANGPTL2, IKZF2, FBLN5, TNFRSF25, MCTP1, CISH, MLXIP, SCGB3A1, ZNF212, WASHC2C, PLCG1, RAB24, LILRA1, HUWE1, ZFYVE26, RFWD3, LTN1, ZNF606, CHUK

Column: pcbi.1010761.s009.xlsx-Epi_GEMs-V4201
Genes (47): HTRA1, STIM1, ZNF839, ESAM, ARHGAP19, MPP7, CAPN7, DDX51, RPS6KA5, POM121C, ACAA2, TAF4, VEGFA, PTGR3, NPDC1, STIM2, ZNF841, DYNC2I1, BANK1, FANCA, ZNF212, POC1B, SS18L1, PLAU, BATF3, EPHX2, CTSG, FAM117A, LTC4S, DSC2, KLK8, KRT17, CENPF, GK, CUL4B, ZNF282, ZNF564, TYMS, TMEM229B, GOLGA8B, EDN1, CSTB, CDKN2AIP, ZNF230, CNNM2, RAB33B, NRL

Column: pcbi.1010761.s009.xlsx-Epi_GEMs-V4202
Genes (45): TXNDC11, NFKBID, ZNF124, ACTA1, KRI1, TCF7, UAP1, SENP6, MAP3K8, MAML3, CLCA4, ZNF83, SLC15A4, HIF1AN, F8, IKBKB, RPP21, LASP1NB, MT1X, NPPC, DSP, DCAF15, GADD45B, CAPS, MT1G, ANKHD1, S1PR3, TNK2, IGFBP3, LAMC2, SLCO3A1, FUCA1, WDR6, ZEB2, SH2B1, ZNF136, PSME4, IRAG1, DNAJC5, TGFBR1, SUCO, DCAF5, GPHRB, CWF19L2, POMT1

Column: pcbi.1010761.s009.xlsx-Epi_GEMs-V4203
Genes (40): ZNF451, DSTYK, ADAM15, MIEF1, APOL3, SEMA4A, TUBGCP2, TRAPPC9, LAPTM4A, PFKFB3, AXIN1, CATSPER2, SFMBT2, POU2F1, HAGHL, COL15A1, ASF1A, MAP3K5, WIPF2, CCDC80, PPP1R3D, TBXAS1, COG8, DMXL1, PATL1, CALHM6, AP3S2, SSX2IP, TAGLN, AGGF1, DCAF15, ABCA5, CYP27A1, HSF4, TOP2A, ABCB7, MKLN1, APOBEC3A, RELT, TMX3

Column: pcbi.1010761.s009.xlsx-Epi_GEMs-V4204
Genes (44): CUTC, ELP2, CRYAB, ZSWIM1, ZNF783, ACKR3, FADS3, ZCCHC2, CD101, ABI3, ZNF540, ZBTB41, PXYLP1, UMAD1, SGSM3, GDPD5, SNRNP48, VCPIP1, SCPEP1, LYSMD3, ALDH3B1, PLBD1, PDE7A, TDRD7, NAPB, NAA16, KLHL27, LEPR, CEP135, GTPBP10, DIPK2B, TAF8, FIG4, CLEC11A, LRRC15, TACSTD2, MMEL1, DHX58, PDS5B, ZNF597, ADCK1, SHLD2, DUSP2, TFDP2

Column: pcbi.1010761.s009.xlsx-Epi_GEMs-V4205
Genes (46): RRAS2, CYYR1, SRRT, TRIB1, TLR6, TMEM229B, DDHD2, MZF1, SLC6A16, PLEK, CPQ, H3C10, PBX2, SRD5A3, ZNF16, ACLY, RANBP10, ATP6V1B2, FAS, CHCHD6, PIGN, NLRX1, HEXD, PRPF39, BTN3A3, APBB1, SIRPA, CENPB, GTF3C1, SYTL3, KAT7, ZNF397, TRIM13, DDIT4, MAN2C1, PHTF1, POLL, PCED1A, ZNF398, E2F5, ACKR4, DNASE1L3, ZNF107, ALDOC, GRK5, ZC2HC1C

Column: pcbi.1010761.s009.xlsx-Epi_GEMs-V4206
Genes (40): ZNF395, ETFDH, NAAA, ANKH, RAB5B, TXNDC11, RIF1, SNX29, SLF1, TNFRSF12A, RFX5, EVI5, TGM1, UNC119, H1-3, ZNF566, METTL4, KLF12, ZNF200, ZNF529, USP51, EBLN2, B4GALT5, C3, HHEX, POLD4, DNASE1L3, STAT5A, RORA, ZFHX3, PARP4, MSMB, ZAP70, CASC3, NPIPA1, AKR1C2, ESYT2, CXCL6, TGFBR1, NBPF20

Column: pcbi.1010761.s009.xlsx-Epi_GEMs-V4207
Genes (45): CPT1A, JMY, TTN, TFCP2, ENHO, SLC2A11, ZNF839, TDRD9, CD6, RALGAPA1, ZNF799, HERC4, TPM1, TENT5C, TDRD3, ERCC6, SYNGAP1, TBC1D20, MSRB1, DEFB1, AKT2, HCAR3, TADA2B, SLA2, DENND11, ZC2HC1C, TDP1, RGS5, GCC1, ITGAE, NCOA6, NUAK2, C6orf47, RESF1, MAGIX, FASTKD5, DNASE1L3, GADD45G, SLC35A3, UNC13D, FCMR, CDKN1A, DENND6B, CFH, FAM193B

Column: pcbi.1010761.s009.xlsx-Epi_GEMs-V4208
Genes (38): ERGIC1, FAM53C, ZBTB20, CXCL11, CAPRIN2, C19orf33, EIF3C, LACTB, STK26, ATP1B1, TMEM267, SERPINI1, MTO1, CCNB1, HAUS3, PLCG2, LPAR2, CCDC159, ZSWIM6, ZBED5, BTAF1, AGAP6, TUBGCP2, ENO2, NCOA1, TATDN2, RORA, TRANK1, RCBTB1, FBXO32, ARHGAP11B, DOCK11, RNF103, ATF1, FAM174B, OMA1, SPSB2, CCPG1

Column: pcbi.1010761.s009.xlsx-Epi_GEMs-V4209
Genes (45): SCAF8, TUBB6, CAV2, KIR3DL2, ICA1L, ANKRD36B, DEGS2, FDXACB1, ST3GAL5, CATSPER2, SLC24A1, GABPB2, GMIP, THEMIS, CDK6, IFIT2, LCAT, ITPRIPL1, ZNF44, DNASE1L3, DENND10, RNF144B, HLX, MIEF1, DSG3, FHIP2A, PMS1, POGLUT1, SCAMP4, GARRE1, ZBTB48, ZNF747, ZSCAN26, FBXL17, SLN, IL23A, CYP1B1, CBL, WDFY2, ZNF317, USP33, CCNG2, CCND1, ALDOC, JAML

Column: pcbi.1010761.s009.xlsx-Epi_GEMs-V4210
Genes (42): GBP3, GRK3, JAK3, MEGF9, HEATR3, ACER3, ARL11, IRAK2, EEF1G, MSLN, HELZ, LPAR2, SLCO2A1, INTS6L, PAPOLG, ZNF654, MAP3K1, SNAI2, CYP27A1, ERAP1, ZNF28, C1GALT1, KLHDC1, SGTB, TRAFD1, FCHSD1, UHRF2, DIP2A, STK39, RAB2B, ARHGEF9, FCGR1A, AMN1, DXO, PPM1M, CAPS, ASXL2, HERC3, ACSS1, GPATCH1, GARIN2, PCSK1N

Column: pcbi.1010761.s009.xlsx-Epi_GEMs-V4211
Genes (42): SMC1A, NUAK1, ADHFE1, CLOCK, DUSP10, XPO4, MMP25, PDPN, CDK5R1, ZKSCAN2, ZBTB25, TMEM62, SOCS1, IVNS1ABP, AK9, SLC27A3, ITPR1, SERF1A, GPR82, RASGRP3, ZNRF1, TLR5, MEST, CCDC159, CCDC88A, CDK11A, ISLR, ETFDH, CD59, NFKBID, ZNF225, CST7, PALMD, ZNF431, PHAF1, ZSCAN12, EVI5, ASNS, AHI1, TMTC1, WDR76, LOXL2

Column: pcbi.1010761.s009.xlsx-Epi_GEMs-V4212
Genes (46): MNMIP1, EFNA5, FABP3, ASPHD2, RIMKLB, COL18A1, FRYL, NKAPD1, IFI44, PILRB, RSAD2, NBPF19, CENPT, SCAMP1, PHF21A, RFFL, PLAC9, CPT1A, LMO2, USP18, KCNJ2, PTCH2, SLITRK4, TMEM191B, H2BC11, ACTB, GPR68, SLFN12, NUP153, FEM1C, TRIB3, KLHL36, MED29, CCDC186, TPK1, AP5B1, IL4R, KLHDC10, BMI1, P2RY11, MFAP4, MEPCE, METRNL, MXD1, PMCH, MED15

Column: pcbi.1010761.s009.xlsx-Epi_GEMs-V4213
Genes (41): BCL11A, CSF1, ZNF605, ZNF747, TENT4A, TSPAN13, SLC16A3, YY2, SMIM14, WWTR1, ATG2A, TANGO6, LYG2, USP10, KPNA6, CUL2, ETFDH, DDX51, PCNX1, ABHD3, H6PD, KIF20B, ARHGEF7, RC3H2, CST1, ARHGAP27, OSBPL10, LAMC2, ANAPC1, SOAT1, VPS13A, RNF4, RBM15, CTSD, CALCOCO1, NCBP3, ZSCAN12, ZNF253, ARHGAP29, BCL2A1, CTSV

Column: pcbi.1010761.s009.xlsx-Epi_GEMs-V4214
Genes (43): C1orf54, COL4A2, CD302, TC2N, MNMIP1, ODAPH, FBLN1, LAMB2, SWAP70, L3MBTL4, PSPC1, DCP2, PRCP, BRWD3, COL6A3, GNA15, IL36RN, ORC4, SCEL, ATP13A3, FAS, DPF2, INTS8, COL9A3, EPHA4, ADARB1, MAML2, ATXN7L1, VIRMA, NFATC2IP, TSPAN4, PARD6B, SPON1, TNFRSF25, PRIMPOL, STRBP, TRAF1, GNB5, SLC16A13, SLC2A13, HOXD8, GOLGA8B, NR4A3

Column: pcbi.1010761.s009.xlsx-Epi_GEMs-V4215
Genes (42): SSH1, CSGALNACT2, DFFB, NAIP, ZNF136, NCF1, RDH11, DDIT4, DGLUCY, MYCT1, ZZEF1, ZNF836, DEPP1, PEX1, SEMA3C, PUS7L, SRPX, NEDD9, IRAK3, CTSK, VNN2, NUP153, SZT2, CCL2, CAMK1, MAPK11, OSCAR, MAP2K7, FGFR1, FBXO42, IGFBP7, TAF1A, KLK1, PITPNM1, XRCC4, LY6K, THAP5, RNF6, ADAMTS4, SLC25A53, MFAP5, HYCC2

Column: pcbi.1010761.s009.xlsx-Epi_GEMs-V4216
Genes (45): USP32, RGS9, GAB1, UBR1, SLFN13, PRKAG2, PI4KA, EMILIN2, MITF, TSPAN5, JADE1, NVL, ARK2N, HS3ST3B1, GPR68, ZMYM6, JAKMIP2, MNMIP1, MIEF1, MICAL2, ZNF75D, MAN2B1, KRIT1, PIK3R1, NBPF12, SMNDC1, KRABD5, ITGA4, MXRA5, IPMK, SUN1, SERPINB5, ABHD15, ZNF14, VCL, AKAP17A, ATXN7, HRH2, MGP, BTN2A1, KDM6B, PEX26, ZFP14, MCM5, ZFYVE28

Column: pcbi.1010761.s009.xlsx-Epi_GEMs-V4217
Genes (41): SNAI3, KRT6B, MRPS31, GREM1, RASGEF1B, TMEM267, SMPDL3A, TNFAIP2, PLAT, ADAP1, MAP4K5, OSGIN2, HEATR5B, NR4A2, NSMAF, BCDIN3D, TMSB15B, PPP2R2B, LRRC37A2, FNDC3B, SVIL, SUPT3H, LAG3, BANP, AVL9, TAF1A, CAPRIN2, EREG, UBE3D, MAN2A2, ZFYVE28, CLU, PIDD1, TIAM1, CDK11A, CHML, YTHDF1, MOB1B, MCM9, MTMR3, ZNF426

Column: pcbi.1010761.s009.xlsx-Epi_GEMs-V4218
Genes (42): TRAF5, HEY1, TRIB1, CHSY1, BCL2L14, EPB42, SCRN2, LHPP, PEX39, EHMT1, ZNF626, PPP1R3D, CFD, FBXO41, MTA2, PLCXD1, TCN2, JMY, AGAP4, KRTDAP, CCDC88B, TGFB3, TMED8, EPHA1, SELL, GADD45G, ETNK1, AP3M2, FN1, ANGEL2, PYGO2, CD38, AP5B1, NEDD9, ZNF525, NSUN3, POLRMT, ITGB6, SPON1, VPS33B, ESF1, CD83

Column: pcbi.1010761.s009.xlsx-Epi_GEMs-V4219
Genes (44): ZSCAN9, BEX4, NUP107, PPTC7, YTHDF3, TRMT13, CDHR3, GSAP, ZXDC, NNT, MMS22L, BNIP3, ACCS, VAV3, AMPD2, SYP, METTL22, CAMKK2, RNF24, NSMAF, C12orf76, KICS2, CUX1, TNRC18, AGAP4, ZNF18, LTB, NEO1, ZNF101, ZNF514, KCTD13, EIF4E3, SPINT1, KRI1, ZNF516, TAFA2, CD177, ICOSLG, ZNF506, RNF103, RPAP1, SPRR2F, TAMALIN, APOL1

Column: pcbi.1010761.s009.xlsx-Epi_GEMs-V4220
Genes (43): IL23A, HMG20A, IREB2, ERRFI1, TLR7, ATP1B1, ZMIZ1, TMSB15B, SRRT, ZXDA, MBD5, EPHB6, PHLDA1, NOXA1, TRAT1, CD14, CDCA7, MTFP1, PF4, RELCH, ADAMTS6, TMT1A, MIB1, HK2, TAB3, AURKB, VCL, S100PBP, ACSM3, MIOS, KRTDAP, ZG16B, C1GALT1, ZBTB38, SLCO2B1, CST7, LMBRD2, CCL20, TFPI2, NUDT16, SETX, ZNF784, SLC26A11

Column: pcbi.1010761.s009.xlsx-Epi_GEMs-V4221
Genes (42): UPF3B, SENP5, CLDN5, FBXW7, METTL18, MTFP1, FBXO42, AP1AR, SYT15, MTA2, CCDC102B, LMBRD2, PRELP, TMC5, PRR5, SIN3A, OBI1, SIMC1, COL6A2, CCDC7, CHST2, PPP1R14B, ROBO4, RCBTB1, DOCK9, MEX3C, GNS, ACSS1, PREX1, ATXN7, CEP295, SEL1L3, NEXN, FHIP2B, DCAF15, RAD9A, TENT5C, CD59, CKAP2, OPN3, TYW1B, KDM6B

Column: pcbi.1010761.s009.xlsx-Epi_GEMs-V4222
Genes (45): RTN1, NBPF3, PRELP, ITPR2, CDS2, THEM4, MMP17, MMP2, MTA2, POLR2M, SBNO1, CKS2, AGAP6, TCF4, RELT, ARHGEF37, STAG3, STEAP1, MARCKS, ADAT1, BTBD9, DUSP28, RLF, TRIM66, MAPDA, HCAR3, ATP8B2, H1-0, KRT13, CSF3, S100P, FBXL5, FOXO1, NATD1, GADD45A, MYO1F, HS3ST3B1, RFFL, GNLY, SLC30A4, BRWD3, ZC3H12A, ZHX2, CACNA2D3, EVI5L

Column: pcbi.1010761.s009.xlsx-Epi_GEMs-V4223
Genes (46): MAP3K3, GPR68, LDLRAD4, ATE1, CYTH3, UGCG, DNAJC27, ZNF571, FAM228B, VAV3, RNF144B, PGAP1, CDK6, ENG, SDC4, CEACAM21, TMEM106B, IL6R, PRMT7, CD8B, NFKBID, TMEM87B, ATG7, WDR89, HPSE, TK2, ADGRE2, RFTN1, FOSB, SLC2A1, KLHL18, ZNF317, CEP192, SYK, TTC9, RHOU, ATXN2L, CCDC159, LTB4R, TGFA, ACTC1, CYB5R5, B3GAT1, SAXO6, KRT17, PATZ1

Column: pcbi.1010761.s009.xlsx-Epi_GEMs-V4224
Genes (42): IL24, PIK3C2A, NVL, TMED8, THBD, CTSL, TIMP3, JUP, PLCG2, NIPAL3, CDK13, NFX1, ZXDA, JAG1, TRIQK, TTC22, TMEM158, RAD51D, FOXP4, CD226, KIAA0586, BCL6, EPHA2, TNFRSF10A, CBL, MTMR9, TTLL4, HSDL1, TOR4A, FILIP1L, EIF5A2, RC3H1, DXO, ZNF668, RRM2B, CDK11A, TRIB1, ARRB1, CIC, F2RL3, CACNA2D3, HUS1B

Column: pcbi.1010761.s009.xlsx-Epi_GEMs-V4225
Genes (43): LIPH, GPR82, ABI3, KLHL9, WASHC2C, RPAP1, HBA2, APOM, SLC39A10, GADD45B, SPIB, EPHA2, ZNF880, FXYD1, ANO6, MAOB, SPMIP8, TRAK2, TFRC, TXNDC16, DDX39B, MRPL1, BACH1, EIF3C, MAP4K4, CEP295, SLCO4A1, NTS, SPRR2A, ZNF563, CHSY1, EAF2, MCM5, THEM4, SLC33A1, CST3, ANKRD36C, HIF1AN, ITFG1, DDX10, AKAP17A, LATS1, DTX3

Column: pcbi.1010761.s009.xlsx-Epi_GEMs-V4226
Genes (43): MRPL53, BROX, SERPINI1, UBASH3B, SDR42E2, ORC2, SLC30A4, CLMN, SEMA4F, KCTD20, ZNF844, NR2F2, RNF125, VPS13B, GOLGB1, ZSWIM4, CACNA2D4, FBXO31, ADGRE2, EMSY, PHKB, C3orf62, QRICH1, EEF1G, GDF10, ANKRD27, ZNF740, ABCA1, ZDHHC1, TMEM65, CDKN2D, ZFP82, CRY1, WNT2, RALGDS, CAMK2D, ZNF121, IL36RN, GTF2IRD2B, MRE11, TENT5A, SYMPK, INTS4

Column: pcbi.1010761.s009.xlsx-Epi_GEMs-V4227
Genes (46): FAM76B, ELP2, RIF1, ZNF331, RGL4, SLA2, PITPNM2, PCYT1A, ADPRM, PHKG2, DTX3, ADAMTS4, WWP1, TRPM2, NEIL2, ARRDC2, SLC2A4RG, PPM1D, NAB1, ZGLP1, CXCL2, ZBTB33, DGKQ, MTO1, USP25, KLK11, PLK2, TGM2, SLC24A1, H1-0, SARM1, USP18, SCAMP1, NACC2, PHLDB3, ZNF814, RTKN2, KIAA1328, SERPINB7, GSK3B, CRY1, TPK1, CCDC159, RIPOR2, RCHY1, RHCG
